Source: Rummagene, which extracts columns of genes from supplementary tables. Genes are given as human symbols even where the study used another organism, and not in the table's order.

Genes (513): ANKRD52 ADISSP PRX MIPOL1 PAG1 TIPE1 TPI1 ENAH KIF21B ARFIP2 PCDHA8 ZFP91 BTRC ROCK2 TP53INP2 ATF3 HIPK2 TRHDE NPTXR RBM33 GNG12 SEMA4G TNKS RIMS3 SLC6A17 TSC22D2 ZC3HAV1 SLC35E1 APBA1 BRPF3 GPRC5B PLXNA4 PCDHA3 XPR1 PCDHA4 KIF1B SDF2 STX3 ANKH ZBTB34 EDC3 TNNI1 PLAGL2 UBE2W SIRPA SPATS2 PRKCG KLHL18 DNMT3A TMEM132B PRIMA1 PWWP2A PRR12 ABCB9 SHC1 ZFYVE28 XYLB STK16 GNA13 DCBLD2 ATXN7L3 BCL2L2 VSTM2L MEIS1 HS2ST1 ASTN1 TEAD1 LDB1 PIP4K2C PAPPA SPRY4 SCUBE3 FUT9 KLHL31 KIF3B NNT ST3GAL2 NFASC STARD13 SMARCA2 BARHL1 CYFIP2 CELSR2 OPN5 PCDHA12 SLC26A9 ST8SIA2 PPP1R12B MBNL2 FZD4 ANKFY1 MPZL1 EIF5A ACVR1B FRYL GIGYF1 FEM1C SLC17A7 PBX1 HDAC5 UNC5C SFXN2 CECR2 PRDM1 CASP2 ARRB1 LMX1B ASPH SSBP2 CANX MYO5B PPP2R5D GRIK3 MED19 PGR CDK5R1 NPPA CRISPLD2 LGALS8 HNF1B BCL9L MAPK4 PPM1F NMNAT2 MGLL IGFBP5 COL4A4 BMF LPCAT3 ZRANB2 VEZF1 DAAM2 CREB3L2 COMMD6 SAMD4B OLA1 SMAD2 SH3PXD2A PCDHAC2 SYT11 PDP2 ANK1 SLC12A1 PAQR3 SP3 SOBP POU2F2 ZNF618 ZZZ3 SH3BGRL ZNF800 CAPNS1 DORIP1 NTRK3 TMEM218 RNF169 VGLL3 PTPN9 ST3GAL3 CLIC5 DCUN1D4 IGSF3 PCDHA5 ELAVL3 METTL9 SP1 ZCCHC4 SPTLC3 MEX3A BPTF KLF12 NCOA5 DHX40 BRWD1 FGD1 CDC42BPA MLLT11 HNRNPC RNASE13 STAC2 AZI2 SLC36A1 MED14 MBNL1 BTG1 YWHAE PER1 SMARCC2 ST8SIA4 WDR26 WDTC1 PCDHAC1 ABR NFYC CNGA2 GIT1 LRCH1 NSFL1C PRR13 CNOT12 EPHB1 SOX21 CD209 SLC25A44 OTUD4 YES1 VAMP2 AKAP6 CRTC3 TRIM38 HMBOX1 DNAJB1 MEIS2 BMP2 FIGNL2 SUFU NAGA EPHB2 KHSRP MYH9 SNX27 ITCH LARP1 TMEM63B STX1B MCFD2 F9 FOXK1 FOSB ADRB1 VPS39 LIG3 KSR2 VANGL1 MICAL3 IGF1R HIP1 CLCN5 TBL1XR1 MDK CASKIN2 REEP1 SEMA5A LRCH2 UBE2D3 PRELP PAX1 PSMD9 TOP1 STX12 RNF144B LGI2 TWF1 SEMA3D SLC25A36 CTNND2 BSDC1 ZBTB5 SEPTIN8 IGF2 MRC2 AXIN2 ZFYVE27 PCDHA6 NKAIN1 DISC1 VPS26B OSBPL3 PPFIA1 VEGFA CCR7 WIZ PSMA6 SBK1 STRN NCAM1 CERK SLC41A1 TBC1D20 RPP30 ADH6 RNF44 CASR MACF1 MAGI1 GATA4 ASXL2 CORO1C ABHD2 PTPRF ASH1L SEL1L MBD2 GLUL SH3TC2 SPIRE1 PPARA UBP1 KCNE3 LTBP2 LHX2 EPB41 SLC35A4 UBE2E2 STK40 WDR44 EAF1 RCSD1 RNGTT RREB1 TLL1 WARS1 APOBEC4 PCDHA7 DNAAF8 PPP1R9B NXF1 UBE3A AMT PIP4K2B PARVA PRKG1 BNC2 QRICH2 ALPK3 RGMB CCDC102A MREG HCN4 LPP TMEM170B KIAA1217 IGF2BP1 LYST RHOJ SCN5A PCDHA11 F5 PCDHA13 PSD3 CLASP2 TMED7 RNF144A STX4 N4BP1 PADI2 PTPRD TP53 UBASH3B PPP1R3B SPTLC2 SOX12 RAB30 TBCEL FOXJ3 SYT6 SCN2B HOXC4 BMI1 NPTX1 NDST1 PATL1 PRKACA CSNK1G3 SLC38A1 THTPA USH1C SLC6A6 TMEM200B FOXP4 BSN TTC9 ARL10 KCTD7 FNIP1 SUPT3H KCTD15 CREBZF NAMPT PLEKHA6 TRAM2 LIMK2 PITPNM2 FIGN UBQLN4 GLIS2 CCDC97 CALU ARF4 CXCL12 SMAD5 SCRT2 FTO SF3A3 TLE3 PLXNA2 FZD7 H6PD S1PR3 EIF5B STMN4 RIMS4 TFAP2A XYLT1 ATP1A3 HS3ST4 CDK5R2 RANBP10 EFNA1 SLC25A17 PPFIA4 GNAO1 BMP3 KCMF1 MTHFR GPR55 TSPYL2 EFNB3 RALGPS1 MLLT1 ZNF629 SHB RAP1B KIAA1549 PPP1R14C MYO5A PLP1 CACNA1E FGD6 ARID1A FAM78A ZNHIT3 ZNF292 ITGA7 TBKBP1 CCL22 CUL2 TMEM127 NPAS2 PDIK1L ATXN7L1 SMOC1 BTBD9 PCDHA2 TRIB1 PFKFB3 SATB1 CPD CLEC4G MLLT6 RIMBP2 OPCML GRIN3A UBAP2 RDX RAB21 RAB5B ZNF362 CRACD TMPRSS13 PDE4D SMPD3 ETV3 MN1 TRIM8 FAM53B MYO18A VTI1A METTL8 USP7 GGA3 RNF217 ARID4A DGKG ZFP3 MPZ MTCH2 MNX1 SEC14L2 ZFHX3 TFDP1 ELK1 DCLK1 SYT7 GIGYF2 GPATCH8 PCDHA10 ZDHHC9 BCL2L15 CCND3 DLX6 MTSS1 TOM1L2 TTYH3 ATP2B1 GRM6 NLGN2 TMEFF2 RAPGEFL1 GAB2 C2CD2L KCND1 OCRL CALN1 NAV1 MAP3K3 UNC45B PAX5 PCDHA1 MARK4 AAK1 BAHCC1 LPAR1
Column: Table4.xlsx-Targetscan_and_miRDB-Targetscan_AND_miRDB

Genes (1510): RAB11B SIRPB1 CSRNP3 SLC36A3 PROKR2 TSPAN2 ATAT1 GPRC5B LTK MROH1 HOOK3 RLIM LPAR1 METTL9 KLF10 SLC2A4 CSTF2T FGF18 F5 PPP1R3B KIAA1671 PAX5 GABRG1 DCBLD2 ST7 SULT1C4 BICRA TBC1D16 ABCC1 FIGN HAPLN1 PPME1 SLC38A1 PTPRQ RAPGEFL1 NTF3 SNX4 FGD1 PROCA1 COP1 SLC38A12 DCTD NAIP BOD1L2 MYL2 EGLN1 TTC9 FAM3B ZNF385A NINL SLC6A6 NCOA5 PHF12 DNAJC25 LRFN1 TSSK1B NKX3-1 CCDC93 PABPC1L2A NMNAT2 STARD13 DLX6 RAB11FIP1 ATP6AP1 FAM78A CEP120 LRRFIP1 MLLT11 ZFYVE27 ARHGAP5 RHBDD1 LILRB4 PDPR IFI6 CASP10 PTCHD1 PTPRF NPTX1 ANK1 SEH1L TOM1L2 CLUH TCHHL1 KRT2 MFRP MYO18A MTHFR PLEKHG2 OSTC INCENP GPR55 NFYC USB1 NKD1 PPFIBP1 PGP KCTD7 WDTC1 SMAD2 STRN EPHB2 MTCL2 UAP1L1 USP5 MRPL45 NRM HOXB5 PRR14L GNG12 SH3TC2 GAB2 RPS3 LPP MYO5B SLC8A1 ST6GALNAC5 TFAM TIPE1 TCHP ZNF791 PCDHA10 CP PROSER3 SFMBT2 CRIPT CBX7 LOXL1 SATB1 OSER1 SYCE1 CASR CD8B QRICH2 LRRTM1 PIANP EHBP1 CYREN DPP6 TFAP4 PRKACA PKN3 IKZF3 CDX2 CYB561 MYH9 NXF1 HIPK1 MYCL GIT1 AIG1 CREBZF GPATCH2 KLC2 KNCN FNDC9 ETV3 KHDC4 TUSC2 ZNF362 LY6G6C MAP2K7 CELSR2 PARVA PDE1C PLEC RBP4 NANOG XYLB KRTCAP3 TP73 SIGLEC1 PTPN9 WDR43 MASP1 RUMY3 REEP1 CHRNA2 TMEM132B EXD2 CANX ABHD11 HYCC1 ADAM30 SCAMP2 MEX3A RAB30 FLG2 C1orf74 GATA4 HACD4 SESTD1 STX12 ERICH2 RNF217 TMEM164 GABRA1 HNRNPL NAMPT HOXC10 BLOC1S3 MEAF6 TSR1 PCDHAC1 AXIN2 PRKAR1A ELK4 MMD2 PNPLA8 CYP11B1 CORO1C ITCH ATRN KCND1 TFAP2A ADH6 EEFSEC ENAM GON4L BICD1 TLDC2 CHST13 FRYL PCDHA11 IGF2 TTC32 ARID1A ORAI2 ERBB3 ZNF208 EDC3 GMPR VAMP2 ZDHHC18 EIF4E3 CFC1 HOXC4 SNX33 TCF3 ZFP41 CNGA2 ELP5 MAN2B2 FBXO39 TM9SF1 ARHGEF11 ZRANB2 XDH DLX4 ZNF703 HNRNPUL1 APOBEC3D DDX24 TRIP12 UBQLN3 CNPY4 ASPH CYB561D1 GLIS2 GPATCH2L NDST1 P3H3 CASTOR2 MKX SORCS2 DCLK1 MRE11 PTP4A2 WDR26 SLBP PXMP2 BMI1 SP140L HNF1B CXCL17 ARRB1 SDC3 ALPK3 PCDHA1 CHST9 FAM168A TMEM200B CASP14 TDRD10 CECR2 KCNAB2 SOX21 SIGLEC7 KLHL5 SHISA6 C1orf122 CRNKL1 CAPNS1 VANGL1 MCM8 ZZZ3 SYT6 CDH13 MZF1 SUMF2 MINAR1 KCNK10 RASAL2 SRP19 DISC1 CASKIN2 ZNF785 CDH4 PIK3R6 SYP FKBP4 UBL7 MRC2 FEZ1 SIGLEC12 MEIS1 EIF1 OPCML SPIRE1 GAPVD1 VPS26B HS2ST1 SLC35A4 RASSF8 ZBTB45 PADI2 ZNF586 ERBB2 VPS13D BARHL1 NOTCH2NLA KCNQ5 FZD4 SLC38A7 C19orf47 GANAB VPS26A SLC22A23 NR2E3 PIP4K2B PFKFB3 RARG CXCL16 ABCG4 GALNT13 SP1 TLR6 SHQ1 GNGT2 MS4A15 PDZD8 IER5 HERC5 ELK1 KLK3 CHM SUFU SIRPA TNFRSF1B TUBE1 XPR1 FIGNL2 DLG4 ST20-MTHFS TENM4 RAB43 INTS5 ENAH LIG3 FLT4 ANKRD13C S1PR3 BBOF1 SFXN2 MS4A8 BAHCC1 KCNA6 SLC9A7 KCNE3 METTL13 PPFIA4 COL4A4 PRELID2 SLC48A1 MECR STX3 SLC66A3 IQSEC1 MAPK4 TBCEL CXCL10 DCAF12 VEGFA TUSC1 TCEANC2 TMEM168 TSPYL2 C22orf39 SMAD5 CCDC141 SNX21 ASTN1 MXRA7 PLEKHA6 FRMPD3 SPATS2 SEPTIN3 ATP6V0A1 SLC6A15 CS MEGF6 CPD ABHD2 ZCCHC2 SGO2 MRPL35 JAKMIP2 AGBL3 ZNF629 TNFRSF19 CD1B SLC26A9 PTPA FAM47E-STBD1 ATP1A3 MED14 TNNC1 CARHSP1 NAGA APLNR LDB1 SCAI GABBR1 PATL1 HRH4 EAF1 PEX11A ELMO2 FXYD3 WIZ HLA-E BBS1 MREG SH3PXD2A GJA3 SLC25A17 RFC1 VSTM2L CCDC88C NANP PDAP1 ARHGEF6 HNRNPC SERPINB8 PPM1F COL18A1 CLCN6 LYPD5 SSX1 PAX1 MN1 SDF4 CDK11A MPZ POFUT1 LGALS8 ITGAL CA6 SIGLEC10 ACER3 MED19 IGDCC4 NPTXR EFNB3 GOLGA7B CYP2B6 CYP8B1 LHX2 FOXF1 PITPNM3 TRIM38 PAQR3 TMT1B YIPF3 CREB3L2 CYP19A1 PITPNM2 OSBPL3 AVPR2 HDAC6 TRIM58 RUMY2 NSFL1C ACTR3C RAPGEF1 UGT2A1 SP3 FAM78B PCGF2 NFASC CACNG4 ZC3H11A DMAC2 G6PC3 ANGPT4 DHX40 SESN2 TEX22 SLC35D1 VCF2 SHISA7 FKBP3 TRAM2 EXTL3 MOB3A PBLD DAAM2 EZH1 MICOS10-NBL1 EIF4EBP2 WNT1 POLE3 PDE4D SLC6A17 GFOD2 RAB6C PRKG1 GOLGA8B DPY19L3 PDE4A VPS53 TMEM41A TYRP1 SFTPB C5orf58 NHLH1 RNF144A IMPG2 RTL8B STK38 PRDM1 CD209 ETV3L INO80D KSR2 RAP1B TRHDE ZNF800 EVI2A LPAR5 SIX1 COX6A1 RANBP10 A1CF LRRIQ3 CNOT12 RGS9BP BMP2 CD300LG C2CD2 TLN2 SLC25A21 SPRY4 HHIPL1 AMT GPX2 TIPE2 TRIM41 DIPK1A SLC4A11 FAM222B ST8SIA4 FOXK1 CES4A SLC6A11 PCDHA9 HS3ST1 C17orf75 ADISSP SSR2 CD34 MOB3B RBPJL CCR4 PPP1R13L FOXG1 CSF2RB S100A7A TBL1XR1 LVRN TEAD1 GET3 ESYT2 HYKK PRPH2 PSME3 ALX4 TMEM108 HCN4 AAK1 ITPRIP C19orf84 ZNHIT3 PPP4R1 TERF2IP TBC1D13 MRPL43 CRACD SCRT2 ZBTB20 PAPPA ZNF280D SH3BGRL ZNF106 RAET1E CLIC5 BCL2L15 PCDHAC2 CD164 CHST1 PAFAH1B2 SEMA5A SBK1 PBX2 MPZL1 GLDC ZFHX3 TEF RIBC1 DNAJC5G MTSS1 JMJD7-PLA2G4B SGK1 MARK4 POU2AF1 PELI1 TAF5L SPTAN1 KIAA1755 EPHB1 ASXL2 LRCH2 BTNL8 GALNT16 ARL3 GSE1 NECTIN4 HIP1 SOX14 KDM1B ADGRL2 EIF1AD UNC5C RAB5B SMARCA2 PAK1 CCAR2 CUX2 NNT EPB41 HCFC2 JAML IGSF3 MBD2 MEIS2 MAP6 KIF3C SMOC1 CHTOP TFDP1 MKKS ANKS6 ADTRP PHLDB1 CCND3 C20orf202 GPATCH8 NSUN2 SAMD4A IGSF11 FOSL1 CAMK1D CYFIP2 STK40 EHF RABGAP1L ABHD14B HOMER1 MAP2K6 CYP2S1 RORA EYA3 KRTAP8-1 GATA3 OAS2 HIPK2 BCL2L2 MAGI1 BEND4 LCK ACOXL BCO2 PDIK1L CPS1 EFNA1 UBAP2 ERGIC1 ST3GAL3 MYBL1 OXTR MYCN DSE SLC36A1 KCNV1 ACSF3 ATP2B1 ARHGAP42 TNFRSF10B FTO HOXC6 MICAL3 MED22 IQCE SELE CACNA1A ELAVL3 APOBEC4 RUFY2 TBL1X SNX20 HECTD1 SMPD3 PKD2L2 TNFRSF10D FAM53B SOX12 PCDHA12 NCLN FBXO2 NTRK2 CSRNP2 PPARA USH1C GRAMD1B SNPH TRIB1 TOP1 PRKCB ZNF407 SERPIND1 VAMP8 PSMA6 KRTAP4-8 BTBD9 RSPRY1 PLA2G2F PTK6 RBM20 BNC2 VAPB DNAAF8 OCRL EFR3B PCDHA4 DMRT2 MRPS18C ST3GAL2 AKT1S1 DLAT ST3GAL1 COMMD6 BTRC RBM11 HYAL2 SYNDIG1L RGMB DMXL1 NAPA DNAJB1 MACF1 RPP30 AHCYL1 SPMIP1 IQSEC3 ABHD17B MGRN1 SHB EFR3A VGLL2 GNG7 MAPK10 TMEM220 MYO5A TSC22D2 MNX1 NACC2 PLD3 MTSS2 TMEFF2 SNRNP48 COMMD3-BMI1 DSG1 RNF144B PCDHA5 ACYP2 FOXL2 KDM2A ZNF195 PLEKHM3 KHSRP SLC35B4 NINJ1 SLC51B DNAAF19 SSBP2 KLHL29 PCYT1B PDK3 SUPT3H KIF1B METTL25B BCAN CCDC43 DNAJB14 NSF SPTB ANKH APOBEC2 PRG2 STX4 GNPDA1 MICAL2 SRD5A3 ZNF444 ZKSCAN8 DRC8 CDK5R2 USP36 VPS39 CCL22 SQSTM1 ZNF333 PLXNA4 TMOD3 HDAC5 EMSY SINHCAF PPP1R12B HYOU1 SIX2 PRSS54 RBBP5 COLGALT2 KDM5C NLGN2 ZMYM2 EHMT2 NPNT H6PD PAK6 PGR KLHL18 CACNA1E ZFYVE28 TMEM63B RPRD1B VAMP1 ARHGAP24 GBX2 GRIN3A MLLT1 PDZD2 USH1G PRSS27 DIPK2B DUSP22 ABR CALN1 CLOCK ABAT STK16 ACVR1B L3MBTL4 AOPEP DORIP1 BCL2L13 MARCKSL1 UBE2E2 LTBP2 CDIN1 TSPYL4 ERMN SLAMF7 DYNLL2 NOVA2 GADL1 UGT2A2 GDF11 OGG1 GSTM2 LMX1B KRTAP4-11 FOSB PTPRC F7 HSPB6 DGKG EIF5A PER1 GLS GNAO1 SV2C CD44 KLF2 FOXJ3 MAPK13 TBX10 SLIT3 RAB21 MBNL1 MSI1 SRRM4 ADRB1 KIAA1217 OAS3 RNGTT CAMK2A CNOT3 ZBTB7A ATP8A2 ARF4 PTK2B C1QTNF6 MYL3 TPPP KLF12 SHF SAMD4B ZNF783 ST8SIA3 CXXC4 ARFIP2 NRG4 MIMS1 TRIM67 SNAI1 LRRC27 BUB1B-PAK6 ZFP91 PRKCG SEC14L2 ING4 ROBO4 PRTG UGT8 B3GALT4 HACD3 MAP3K13 MTHFS ZNF34 RIMS3 MCFD2 DUSP7 TNNI1 H2AJ GIGYF2 GTF2IRD1 MCCC2 RREB1 FAM117B MRTFA CTNND2 ABLIM1 CALU SRCIN1 ARHGAP44 CXADR PPP1R14C SLC25A36 BCL9 SBNO2 RPF2 ZCCHC14 HNRNPA0 ARFGEF3 PTPRD BPTF PDS5A CYP4F11 RNF103 WSB2 FADS3 SMARCC2 PABIR3 TP53 FMN2 AFAP1 NR2C1 COL9A3 TBC1D20 SMYD5 C10orf67 PSENEN MSX2 TBKBP1 PSD3 INKA2 NFATC2IP HIBADH SLC25A39 LRCH1 ASPRV1 ASIC1 SNX19 HAUS5 RASA3 SEMA4G F9 TXLNG GRIK3 C17orf78 AZI2 CAMK4 ZNF561 FBXO27 PPP1R9B PABPC1L2B CLEC4G SEMA3D RASD2 IFNLR1 ATF3 GOLGA8A ATXN7L3 BTG1 RCSD1 ARHGEF37 SEPTIN8 SYT7 MIPOL1 VMP1 ZDHHC9 PIP4K2C TNFAIP8 ZBTB5 HSPA4 EIF4E2 RBM33 TRIM4 RTL8A SPRED3 BANK1 ZCCHC24 HERC1 YWHAE ZC4H2 TIGD6 IKZF1 CMTM7 ARL10 OLA1 SLC35E1 UBE3A TMX3 KLF16 FOXP4 DHH RAPGEF6 CPED1 GRM6 LY75-CD302 RAB6D FASTKD1 C21orf91 TPI1 ASIC4 RPH3A FAM216A SGCZ MORC4 PLXNA2 LGI2 FUT9 CATSPERT RIMKLA BSN ADAMTSL1 CCDC97 HTR2C SF3A3 NHSL1 DCTN5 TRIQK ZNF569 PAX2 RAB6B PRR13 TTYH3 PAN3 THTPA PRIMA1 ZNF618 PRDM2 ANKRD16 PLIN5 UNC119 SPACA1 TMEM218 AQP7 PSMD5 DDX55 CERK FAM199X UBL5 RUMY4 PLA2G2D RNF220 GRM1 TP53INP2 UBASH3B KLHDC8A PDP2 CXCL12 POLH SOFU1 ASH1L TMEM174 KLHL31 FAM163B TSPAN14 ATXN7L1 PRICKLE1 EBAG9 ZFP3 C2CD2L BCAT2 RNF169 TCAF2 LEP RCN1 WDR44 KCTD15 CD2AP RHOJ ANKFY1 LYST PLSCR3 LARP1 GLUL GSK3B SDK1 BAK1 GNA13 SKIL KCMF1 NEUROD2 STX5 HBZ HS3ST4 TXNRD3 LIMK2 LRRTM2 SUMF1 LIAT1 ARRB2 NAV1 TRIM31 URM1 CCDC174 CRTC1 RNASE13 WNT9B LSM10 BSDC1 SVEP1 SLC41A1 SCN2B NDUFAF3 LRRC32 RCAN2 MRPL19 KCNJ15 WARS1 HADHA ABCD3 NDFIP2 ANKRD45 WNT5B NEURL1 PM20D1 TLL1 KCNC2 CAPZB GLYAT SYT11 RTL8C KCNB1 UBQLN4 GCK TPRA1 BMP3 HMCN2 AGL PPFIA1 HUWE1 ANKRD52 NET1 VAT1 MYOCD TNKS SST SERPINH1 RPS6KA2 SLC43A2 SCN5A RALGPS1 PSME4 SCAMP5 FAM219A DYDC2 RHBDD2 NKAIN1 ANKRD60 MPC1L BMF TMEM170B MINDY2 NPPA PSEN1 GAS2L2 ZCCHC4 AMER1 DHDDS NSUN7 LDB2 CADM3 AIF1L TTC28 CDK11B TECTB KIF1A RHOQ MBNL2 PTGFR GRM8 MGLL GABRE SETBP1 CCDC40 CXCL2 FZD5 STAM PSME1 KIF21B SCN4B LIPH CELF3 KIAA1549 PRX UBE2W ATG16L2 KIF3B ZNF550 UBP1 SYNGR3 FZD7 SEC24D PLBD2 GPR84 TRIM8 DIS3 ROCK2 FGD6 STBD1 PLAGL2 CCDC102A TGFB1 GIGYF1 COPS7B CDC42BPA FSCN1 LZTS1 ZNF292 GSTA1 CBX5 MYEOV MARK2 CUL2 SLC12A1 R3HDM1 DHTKD1 SLC25A44 PWWP2A PCDHA13 YIPF6 PROK1 PREX2 SPTLC2 MTPN NHLRC2 OTUD4 SLC8A3 CLCN5 N4BP1 MORN3 FST PIM3 BEAN1 STX6 HIPK3 MCAM NOL4L MAP9 XYLT1 ZKSCAN3 KCNK17 CYSLTR1 DPF1 SLAMF8 PCDHA6 PBX1 CDK5R1 POU2F2 TLE3 NAA16 MPPED2 USP49 BRWD1 FEM1C SOBP CYTH2 CASP2 PCDHA7 KRTAP10-12 USP7 ANKRD33B MTCH2 CD302 TOR4A CRISPLD2 LPCAT3 UBE2D3 DOK6 APBA1 NFAM1 DLX3 GPR162 NPAS2 ERAL1 TMEM229A SEL1L KLHL36 CRTC3 ZNF432 OPN5 DOCK5 IGFBP5 SDF2 UGDH CDR2 PPP2R5D CYP11B2 IGF1R LSM11 RNF44 SHC1 PARD3B CD99 SNX27 VEPH1 OLFML1 RBM43 CCR7 MDK ENO2 RPRD2 TCAIM ZNF273 TPBGL BATF3 RIMS4 CHCHD3 RASSF3 CCR5 SMR3B ULK3 APOC4 HDAC3 GMEB2 FSTL4 ZNF251 YES1 MUC22 DEFB118 AKAP17A HTR1D NKX2-3 H2BC21 CLASP2 ARPP21 VGLL3 HMBOX1 KCNK3 SLC29A3 KAZN ST8SIA2 TAP2 FNIP1 PATJ NDFIP1 PLA2G12B MAL2 SLC13A3 ATF7 SAP30L STX1B POTEM TGFBRAP1 SLC17A7 BCAM PCDHA3 MLF2 PRR12 NTRK3 SHANK1 JCHAIN RUMY1 STAC2 MAP3K3 AKAP6 LYRM4 DNAAF10 RDX LGR5 GGA3 PCDHA2 SCUBE3 TMED7 HAAO HOOK1 PLSCR1 ADARB2 CCNK VEZF1 HPGDS PAG1 STMN4 ST6GAL1 UNC45B BRPF3 RIMBP2 SDC4 ZBTB22 EIF5B DLGAP1 ITGA7 SCN4A HEY2 PSMD9 DGKK DCUN1D4 VTI1A SLC23A1 SELENON TCEA3 NFIC TRIM66 SREBF2 METTL8 CCN4 PLP1 ERI3 SEMA3E ARID4A PUS10 PTK2 NCAM1 CREBRF PRMT1 GDA TMEM127 ZC3HAV1 GRM4 ZNF280B FMNL3 AQP2 DMBX1 BICRAL ABCB9 TMPRSS13 FOXRED2 SHISAL1 PRELP TSHZ3 TWF1 FBXO44 ISY1-RAB43 PCDHA8 LRRC4B NOTCH2 IGF2BP1 ZBTB34 PLEKHG6 SLC25A15 BCL9L SPTLC3 CSNK1G3 DNMT3A SNX12 NOTUM MLLT6
Column: Table4.xlsx-miRDB-Gene_Symbol

Genes (202): PCSK6 PCBP2 ATN1 TNRC6B CORO1C GPR180 SYT4 OTUB2 FOXR2 SNX18 RMND5A EPHB1 GPATCH8 MID1IP1 BBS10 SEC23IP PDE4D THRB TLL1 CSNK1G3 LRRC8E NLGN3 GATA6 TTC9 PARP15 FRMD3 SERP1 MPZ UBL4A STK40 PEX19 DTX4 SEMA3D MED19 UBAP2 COX18 CABIN1 CTSA UBP1 FAM135A HS6ST2 PRKAA1 SP8 R3HDM2 SEC14L2 TCEAL5 THBS2 KIAA1217 UBE2A UST TIMM50 APLP1 CASKIN2 ZNF618 PAX3 RNF44 DHX40 PSD3 ZFHX3 LIN54 CHD7 KLHL31 EXT1 DAB2IP LRCH2 PRDM4 UNC5D MAP1A MBNL2 PRICKLE2 TMEM87A MTUS1 CNOT12 NFIB SPRY4 CREBZF TOX4 FBXO21 RAB21 PTPRF BMPR1B BRCC3 FAM86B1 GRIA3 XPO1 PHOSPHO1 KCMF1 TMED7 MAGI1 YES1 ZZZ3 CADPS2 BAZ1A AZI2 LMX1A SAMD4B CPD WASL ADRB1 RPGRIP1L MBNL1 DPYSL2 TBL1XR1 RREB1 GTF2H1 ZDHHC22 AXIN2 FAM131B VSX2 NPAS2 PLAGL2 SPRY3 RLF LHX6 HIPK2 SLAIN1 STMN4 CDC27 TARDBP NCOA7 TRHDE ASTN1 DYRK2 ADAM19 FHL1 ARL5B KCTD4 CLDN2 GPD1L CBL MEIS2 SMARCA2 DMD NFATC1 KLF12 SMAD2 NBEA KIAA1549 GCC1 ABHD6 NIT1 TBC1D9B HAPLN1 TMEFF2 FNIP2 C1QTNF7 MIPOL1 WSCD1 BRWD1 TMED5 ABHD2 PDIK1L TWF1 MMAB TGFBR2 CRACD STAG1 CA13 NDUFC2 ZFP62 MBD2 PNOC CLIC4 MAP3K8 SP3 SLC25A43 UBE2D3 RNF6 EPHA10 GGA3 TMEM170B WDR44 TAL1 NEUROG1 RPS6KB1 SOX7 RIMBP2 TGFB3 CALD1 CFL2 UNC5C PFKFB3 SLC1A3 PPP1R14C MTF1 BARHL1 ONECUT2 ZFYVE26 RNF166 SLC4A4 ARHGEF17 SAMD12 FERMT1 PGAP1 PPIL1 ERCC4 ARK2N ZNF516 FAM120C PADI2 GABRB3 MACF1
Column: Table5.xlsx-Targetscan_and_miRDB-Targetscan_AND_miRDB

Genes (620): LRP8 FBXO21 FNIP1 FERMT1 ZFP62 CAMKK2 HDLBP ADRB1 NLGN2 SAMD12 DYNLT4 RBM8A PDE2A THBS2 FAM135A DCUN1D4 PHLDA2 TOMM20 LHX6 CEP135 RBM12 TRIM9 KNDC1 L2HGDH CASZ1 SLC31A2 THRB VEGFC RMND5A GATAD2B EXOSC2 PRDM12 TPD52 SPRYD4 SCARB2 PEX26 SGPL1 ZPBP2 CADPS2 UNC5C CXCR5 RANBP10 OLFM3 ZNF652 PPIL1 LIN54 NLGN3 KDM1B OSER1 YTHDC1 CALD1 CDK5R2 NFATC1 KREMEN1 SEC23IP CTNND2 PCGF5 ARL5B FAM78A NIT1 SEZ6 PTGFRN ZFHX3 ZFYVE26 MBNL2 EIF4G2 HIC2 METTL8 NDUFC2 OCA2 ULK2 MMAB PDK1 KCNJ1 UBE2F EXT1 HMGA2 NKAPD1 MEIS2 XPO7 CRYBG3 MTF1 GATA6 DDX54 IGF1 MIPOL1 GRIA3 TRIM2 SEC14L2 FIGNL2 PEX19 FNDC3A PSD3 OLR1 CREBL2 TMEM106C ATN1 OPCML XYLT1 VSX2 TNRC6B MRTFB HHLA2 ERBB4 LYRM7 DYNC1I1 WASL AKAP6 FAM199X RUFY3 SLC26A9 PAFAH1B1 RLF UBAP2 GPR180 DLST SKIDA1 LMX1A GLTP COL5A2 RAMAC SLAIN1 PAX6 FAM117B TMEM70 TMEM121B CLDN2 SRRM4 C2orf42 TARDBP SYNPO2L SPRY3 RNF166 ZDHHC22 RPS6KB1 LASP1 PLCXD3 LPCAT1 ALKBH8 ELAVL2 RIMBP2 H3-3B GPATCH8 LMO4 PPP1R14C OTUB2 POLDIP3 ZNF710 C3orf70 BACH2 SLC25A43 PPARGC1A MAP3K8 WSCD1 TBC1D9B TTC9 PRICKLE2 FAM193A CRCT1 FOXR2 KCMF1 BARHL1 MED1 THOC2 UTRN ADAM19 HSPA5 MTUS1 ASCL1 OTP SMARCA2 KHSRP SNN MINAR1 MED19 USP3 KLHL31 TPP1 FHL1 TXLNG PARP15 ZNF516 TRHDE RGS7BP WDR55 CDC27 SOHLH2 FGD1 AMER1 C9orf50 PDCD4 CCDC6 TMEFF2 GIGYF2 SLC1A3 PDE1B WDR44 MBD2 APLP1 STK38L BACH1 HLF TMEM65 MAGI1 UBE2A NFIB UBE2D3 ATG14 NKRF TNPO1 PLXNA4 SHISA4 NBEA DHX40 MAPT SPRR2A PLAGL2 KCTD16 MBNL3 CASKIN2 MTM1 RREB1 KITLG WDR35 SLC25A27 GALNT17 MID1IP1 LPCAT3 GXYLT1 SLC25A23 SEMA6A ARHGAP29 KLF9 CAMK2D RTL9 BRCC3 HBS1L SYT4 OSBPL3 NR2C2 YOD1 PPP1R16B MAPRE2 CLDN12 CUL4B SLC4A4 DAB2IP MACF1 NUP58 PASD1 TBCEL CABIN1 SMARCAD1 CCDC7 RERG NAA50 IKZF2 TLL2 SPATA6L FAM131B WIZ NFIX HLCS CEP120 SPRY4 LCLAT1 SNRNP27 ZNF664 ACVR1C CWF19L1 ETS1 TIMM50 TFE3 RIC8B PCDH19 COX18 BNC2 BACE1 BTBD7 WASF3 GCC1 HAUS3 ERCC4 ZC3H12A SIRT3 DPYSL2 GRSF1 NMT1 CA13 SNX18 TLCD3B DENND3 UNC5D CCBE1 SLC31A1 FAM86B1 TMEM170B STK24 EREG PATL1 CTDSP2 DCX FLT3LG CDC42SE2 TAL1 LPP GNB4 LINGO2 BCL2 SERBP1 SGCB ZC3H12C MTUS2 CBL ASIC1 YPEL1 PTGR3 GET1 VAX1 SENP1 CERCAM TAOK1 ANTXR1 PDE4B PDE4D RNF44 CHLSN PURB KCNE5 TGFBR2 MAN1A2 STAG1 NUDT21 ZNF618 LRRC8C CRACD ANKIB1 CSNK1G3 TRIM46 SP8 GIT1 TRPM6 TGFBR1 CHD9 TGOLN2 IRS2 PRKCA GGPS1 NAP1L1 TCEAL5 USP7 CCDC88A MAP3K1 KCNJ10 CXCL11 UBL4A ARHGEF17 TPGS2 NAGA CUL3 TWF1 FOS BAZ1A ZNF148 RNF6 ISL2 PNOC WIPF2 S1PR3 EHMT1 JHY ZEB2 CHD7 GAS7 DDX46 PADI3 SRSF9 VGLL3 RBFOX2 RDX NNAT TIAM1 TMEM87A UBP1 CPD SP3 ARHGEF12 DORIP1 GPR137C TMEM132E ZMYM3 KCNMA1 S100PBP HPCAL4 CLIC4 PHC3 LCORL PTHLH TP53 FOXF2 NCOA7 C5orf24 PAX3 ALCAM CHML MICOS10 PRDM4 MPZ JAK1 USP14 LRCH2 GRK2 PGM2L1 ILF3 ELMOD1 ZNF609 SRSF1 RHOJ RFX6 BSN BCORL1 EPHA8 PLEKHH1 CCDC25 PDIA3 PSMF1 ONECUT2 TOX4 RFX1 DOT1L FBXO41 CORO1C TLL1 XPO1 KIAA1217 LUC7L3 ARK2N LRCH1 CTSA LYPD6 MOGS ATP2B2 TBR1 ALPL CAPRIN1 WAPL CYTH4 R3HDM2 MKLN1 PHOSPHO1 CTBP1 PABIR1 POLDIP2 IYD ZFHX4 CPEB2 DCP2 NLGN1 HS6ST2 FNIP2 PFKFB3 RHEB BRWD1 UBE2Q1 AZI2 CLVS1 USP46 TCF7L2 TMED10 NEUROG1 ATXN2 SNX30 ZIC4 TMED7 SEMA3D SAMD4B FRMD3 CDK8 SRPRB OTUD7B POGZ ABHD6 CCER1 GPD1L SPATA2 STMN4 DCTN2 ZZZ3 NPAS2 NUDT10 UBE3A CDC42 HIPK2 AXIN2 PCBP2 POFUT4 BBS10 SERP1 CCSER2 HAPLN1 KIAA1549L PDIK1L SNURF AAK1 STX3 SMURF1 ZSWIM5 HAND1 SMAD2 SLC16A1 MTDH PPP1CB HTR1E MAPK1 DTX4 ARRB1 HAUS6 NFAT5 ATP2A2 MAP1A GTF2H1 UBL3 FAM120C TMEM167A ARHGEF9 APC NIPAL2 ASXL3 PAPPA DMD KCTD4 GOLGA6A LRRC7 RASL10B RDH10 IPO9 TMED5 RIT1 SRSF6 UNC13C TBP NCOA1 BMPER ETNK2 ZNF75D EPHB1 GGA3 ENAH ESRRG PCSK6 TBL1XR1 PTBP3 VDR RAPH1 PPP1R9A CREBZF MTMR2 CASC3 LRRC8E DYRK2 C1QTNF7 ASTN1 ABHD2 ARIH2 PGAP1 RPGRIP1L CFL2 RAB11FIP4 SLC43A1 CNOT12 OSBPL8 POGLUT3 MEF2D KLF12 PHF6 DCAF8 PLAGL1 TP53INP2 BMPR1B ARMH3 QTMAN BZW1 SMYD4 KIAA1549 MIB1 STAB2 PRPS1 SELENOH PRKAA1 TGFB3 CRTAP FGD6 NCOA5 ZFAND5 MMS22L STK40 SLC8A2 SLC12A5 SOX7 LRP3 ERI1 SYNPO PTPRF KCNC1 YES1 ARFIP2 MTFR1 DDN JADE2 DEDD GABRB3 LSM5 RALGPS1 DLGAP2 TRA2A RAB21 PADI2 MBNL1 UST EPHA10
Column: Table5.xlsx-Targetscan-Target_gene

Genes (1238): AKAP19 ZNF516 PPM1K GALNT7 GPATCH8 STAG1 DHFR NUP35 KDM5B DDHD1 FZD4 OPRK1 MFSD6 SMLR1 DTWD2 TMEM164 DEFB118 DTL EIF4E3 PITPNM2 SLC7A2 PIK3CA ZNF460 SLC35D3 FERMT1 SPRY3 ADORA2A GABRB3 CHAC2 KLF11 EPB41 DSG1 HAPLN1 RTL8B SYN2 EIF5B TENT4B MPC1L TCAIM LBR DOCK5 ZBTB14 PSD3 TNFRSF9 PBOV1 PCSK5 CLIC4 INTS6 CRISPLD1 GATD1 VSX2 POLR3E RMND5A GPD1L CFTR IGF1R POLR3F LIN7C DTX4 ARL5B TAF1 TEAD1 RNF212B SYNPO2 TRIB1 PARP15 ARHGAP44 VPS13C NNT NBEA TECTB GALNT13 NPM1 MALT1 CFL2 PPP6R3 COX18 ARMC1 FLT1 METTL21A CD83 WDR44 CADPS2 SLC25A43 DNAJB14 CCN4 SPINK13 ADRB1 JADE2 TFAM TMEFF2 JHY KCNK10 GLT1D1 NDUFS4 ZRANB2 EOLA1 C15orf40 PLN HLA-DMA SMC2 CLSPN FAM120C ZNF267 MAPK9 USP5 SRSF12 OR6A2 BMPR2 CEPT1 EFNA5 TOX4 GPR26 CAMK4 ESYT2 SERPINH1 NUCB1 KCTD4 ZBTB18 PANX1 PDE12 CUX1 ABHD17B PNOC KMT2A CNGA3 COMMD3-BMI1 RASSF8 TMEM41A NLK KIAA0319 ZDHHC5 ARPP21 AGK ZWINT GABRA4 SLC7A1 F8 NPAS2 MFAP3L ATP2B3 MIPOL1 MLEC DAB2IP OLFM4 SLC36A1 BCL2L15 STRN PRICKLE2 ZNF114 FNIP2 EFR3A PDK3 DBNDD1 STMN4 ZNHIT3 EXT1 BCL6 LIF RUMY4 SLCO1A2 NCOA7 CLCA4 MINDY2 PCBP2 RTL6 PADI2 CD302 CHD7 PPP1R14C PODXL TFG KDM4D TMEM174 KHDRBS3 ZNF583 FZR1 CD2AP DCAF8 COMMD6 IL15 GPRIN3 LHFPL2 RPP30 FASTKD3 SEMA3D LDOC1 ZNF624 FAH MRFAP1 PTCHD1 SP100 UGDH CHRNA5 PKHD1 TNFRSF19 SYNC R3HDM2 TRIM39 ZNF766 LGR5 ZNF229 RNF6 RPS6KB1 OSER1 PM20D2 AXIN2 PELI1 RND3 USP2 SKAP2 TRIM8 GOLGA8A CDKN2B FAM76A CBLL1 COMMD9 SLC25A21 XDH CPD PSMC3IP CSTF2T UTP25 ACOT11 DNAJC25 CNTNAP1 WNT7B TLX1 CDH6 TUBE1 CBL AP1G1 UBLCP1 NPHP3 ZFP62 PCCB CCDC7 CHRM2 DPYSL2 LRCH2 SNX1 AMER1 ZBTB20 TXNL4B AGL NLRX1 SNX18 C22orf23 CDC37L1 HMGN2 KAZN GNA14 MACF1 USP15 INO80D BPNT2 HYCC1 NOTO ARPC2 THBS2 CD9 TLE2 LIPH XPO1 TRMT10A TMEM108 SLC25A17 NWD2 RBL2 KPNA1 TATDN2 CD34 SEM1 SSX4B TXK PSMD5 FAM13C USP36 GDA TGM2 PEAK1 EXOSC1 SP8 SYTL3 APOBEC4 HTR1D FFAR4 PCDHB4 CXCL12 SHANK2 TMOD2 ST3GAL1 NFATC1 STK40 GPR180 UGT2B7 FOXD4L6 SFXN2 BMP2 ZC2HC1A ARID3A STK26 VDAC3 SLC6A15 PDZRN4 SLC6A14 CXXC4 SH3PXD2A MYBL1 MRPL17 NCAM1 TMED7 SLC17A8 ENHO TGDS CEP350 CLOCK CADPS WSCD1 FOXK2 HGF TGFBR2 PRLR CTSB RANBP2 E2F6 PGBD3 SIX1 SYT17 GTF2IRD1 BRWD1 RAB32 CREB3 CLDN2 TMEM116 SAP30L TMEM230 DMD VAMP1 CDC27 UBE2K THAP10 STAM SQSTM1 GADL1 RNF44 ZNF880 C1QTNF7 ARPIN-AP3S2 OSR2 SBF1 KYAT1 PMP2 SEC23IP DLG3 PEX19 CASKIN2 GCSAM CNTNAP3 PKD2L2 EPHA4 C5orf63 SLAMF7 YPEL5 CREM TRPV3 SIX4 MBNL1 AK4 TCEA1 XBP1 CORO1C ATP10D RHOQ TP53I11 NETO1 HS6ST2 CCL22 DMRTC2 UCHL5 SLC1A7 PTPRQ FN1 TNFAIP8 CSMD2 OTUB2 BMPR1B CEACAM6 APLP1 NAA35 FHL1 PAQR3 HBZ SMAD2 MAP1A NIBAN1 FUBP3 BIK UNC45B SLC39A10 DR1 ARK2N SELENOI TCHP PLEKHA8 NOL4L PAX5 PGRMC2 NFIB SMG1 WDR43 TMEM170B AHRR KIAA1549 ADAM21 OXTR IQSEC1 MBNL2 ZNF845 MREG CNTN1 SLAIN1 PAFAH2 SELENOH CLIP4 CCDC169 RCBTB1 ETF1 BCAT2 UNC5C IRF2 MID1IP1 SLC26A3 PCNX1 SEC24C UNC5D NBEAL1 ARHGAP26 POU2F1 MASP1 ASPH PHF12 PNPLA8 OSTC NTRK3 MED19 MRPS18C TOX3 TARDBP HOXB3 FAM3B BRCC3 SH3KBP1 STX17 CTSA PABIR3 AS3MT TUBGCP4 CCDC40 SERPINB1 ABCG2 EDEM1 TRHDE NDFIP2 DFFA USP32 F9 PRKAR1A DROSHA SKIL SACS FOXN1 C1orf74 TTC9 POLH DST PTP4A2 URM1 NOP2 OCIAD2 HLA-F PHOSPHO1 DCUN1D1 TTLL2 TLR6 OGDH KLHL18 RAG2 ZNF527 MARCKS CD8B ZNF706 MTURN ELAPOR1 SH3BGRL CAAP1 SH3TC2 SAMD12 UBAP2 IFNAR1 TMEM229A PSME3 SHQ1 KLHL31 KAT7 DIRAS2 SYCE1 MMP28 UBR5 HACD3 ZNF112 HRH4 SHISA6 C12orf75 GTF2H1 GRM1 TPMT C19orf12 WASL ZNF641 TYRP1 SYT4 FAM47E-STBD1 SESTD1 HIBADH HABP2 DEFB125 HIPK2 LPAR1 NKAPD1 PLAGL2 ALPK1 ZG16 NKTR C22orf39 KATNBL1 NECTIN2 NTSR1 COL4A1 CCDC68 RNF24 TNKS2 NDUFC2 PPIL1 DRAXIN TOMM40L DNAJC10 EIF2AK2 RGS8 GRIN2B CA8 KIF14 ERCC4 WAPL MSANTD3-TMEFF1 DIP2B CYREN LRRTM2 KIAA1217 FAM86B1 TTL FXYD3 YBEY TP53INP1 RNF169 MRPL2 PSORS1C2 IL36B RIPPLY3 HSPA8 HRAS MEIS2 GYS2 ALOXE3 BNIP2 ARHGAP18 SLC12A1 UBXN2B ST3GAL6 TAL1 ARHGEF37 ADAMTS3 BBOF1 SLC35F5 TET2 TAF4 USH2A RIMBP2 PDE4D HDAC9 PROP1 SLC24A4 ALDH1B1 ZNF44 DDX50 TSC22D1 MAGT1 SURF6 HOOK1 KRT40 CASR AK2 TGFB3 KLB ZNF618 RNF10 ALPK3 ARMH3 NDC1 TOR1AIP1 LRRC8E ABHD6 AP3S2 ZNF195 PRKG1 COLEC12 MGST1 CMKLR1 PSIP1 ZBTB35 CREBZF DNAJC18 SLC17A6 PPM1A SLC4A10 SNTB1 NSD3 GATA6 ELF4 NEK5 DYRK2 SPART YY1 ACP3 CCPG1 SCRN1 APPBP2 ZNF260 STXBP5L PPFIA1 MPV17L2 JCHAIN TMIGD1 UBE2A ZCRB1 METTL13 KIAA1549L TSPYL4 ZNF280D TIMM50 MTUS1 NR3C1 NUP210 SGK1 CUX2 TMEM95 EDNRB EFHC2 CD44 ASAP2 KLF10 NAV3 FAM161A INO80C PGR GANC DHTKD1 PDHB ZNF100 PTPRE DCAF17 UCK2 MRPL35 GPATCH2L KLHDC1 RIMKLA RAP1B RHAG ASIC1 COBLL1 PIP5K1C SFT2D2 PCSK6 CIMIP2B ZNF862 ARFGEF1 P4HA1 TBL1XR1 MMAB ZNF558 APOOL DTNA RAB21 DPP4 MIMS2 SSX5 RPS6KA3 MYL1 BDNF RBM41 TCTN1 ADAM19 CEP120 CERK DKK1 PAXBP1 TRIQK GABRG1 NCOA3 RUMY2 RAP2B CXCL9 RUMY3 PUS10 LHFPL3 ONECUT2 SPRY4 SLC23A1 MOCS2 ZNF410 CALM3 TNFSF14 MAPK10 LHX6 SSH2 ZNF286A OPRM1 WIPI1 SLCO1B3 RTL4 BANK1 CALD1 UBL4A FAM171A1 MAP3K13 RGS9BP HTATIP2 ARNT2 PTPRF EHF STYK1 HLTF DAAM2 FAM135A CALCOCO1 ARFGEF3 BAZ2A PANK2 PNISR ZNF518A ZFP3 IKZF3 VMA21 FUT2 S1PR1 KLHDC10 RCBTB2 FOXD4L3 CHTOP UBA5 SNTG1 TERF2IP PALM2AKAP2 DMRT2 MYSM1 CCDC179 RPGRIP1L SCAI TSPAN9 SAMD8 BMI1 RAET1E ABHD17A SMARCC1 CTSK SH3GL2 ZNF696 LMX1A PIAS1 ZMAT2 ZXDA TMBIM1 FLG2 SSX4 DENND1B AKAP17A SLC4A4 IGSF3 SNX4 TMED5 NOVA2 XK DMXL1 THSD7A FBXO21 ADD2 NIT1 NLGN3 GBP5 POLQ SYT11 DDX60L UBE2D2 TRIM24 PGAP1 POGK SLC12A3 ZYG11B CPN2 ATP8A2 DKK2 RRAS2 DNAJC16 ERICH3 RABGAP1L FAS CLU BBS10 ME1 CYRIA ANKRD10 CYTIP ASTN1 MEMO1 EPOR ARID4B ZFHX3 GNRHR LIN54 SLC38A2 PLA2G12B FZD5 PAN3 BARHL1 NAA15 CA13 RPUSD4 NET1 APBA1 MICOS10 OR51E2 THY1 GK2 CTCFL SNIP1 DOK6 PUDP ATG14 ZNF737 HPGDS PAPOLA FMN2 FAM117B MB21D2 PRDM2 RANBP9 LILRB4 EPHA10 ERGIC2 PCDH20 MGAT4A CYSLTR1 ZNF253 MAN2B2 HCFC2 SLC5A1 FOXJ3 ZNF561 KCMF1 KCNK1 LY75-CD302 PAX3 SLC35D1 PRR3 BHMT SLC22A17 KIF5C ZNF506 CLEC2B GOLGA8B FRMD3 FUCA2 ANGPT4 CEP55 SLC9A7 SOX7 ASH1L ZZZ3 CD40 ABRAXAS2 LRRIQ3 PSME4 GLS MEX3A TTC32 TGIF1 JAK2 BCAT1 C6orf132 RREB1 ATP10A SORBS2 MCM8 PHF7 SPRY1 MXD1 UST CIPC PLPP7 SYNDIG1L RGS5 FAM8A1 CNOT6 EPHB1 SRGAP1 KRTCAP3 SSX3 SATB1 ABLIM1 CRACD FTO GGA3 ATP11C CPSF6 LZTS3 MCM6 KDM1B ABCD2 ROBO2 PBX3 NEUROG1 ARID2 GABPB1 WDHD1 NFKBID MOGS MAP10 PHACTR2 SMR3B GRM8 HTR2C FKBP5 PDE1C PDXK DGKK TSEN34 C10orf90 CSNK1G3 CCT5 RAP1GDS1 TIMM21 SLC30A8 RPL27A ATN1 SOWAHC FAM131B THRB ZNF268 ST7 NCBP1 SMIM7 COA6 SVIP RBM11 HYCC2 CTNNAL1 CARMIL1 TMEM106B GAPVD1 GIMAP4 ENAM MTF1 RDH11 BAAT EFNB2 NAPA TNRC6B DZIP1 COBL RSPRY1 GADD45B ADAM22 GPR158 SLITRK1 ZFP90 CRTAM PRKD3 SEMA3E TADA1 FAF2 TWF1 SRSF6 SEC14L2 HAUS6 CENPS-CORT PODNL1 RLF COL6A5 UGT8 YES1 TLL1 LNX2 TDRD10 TBC1D9B ZNF783 PTPRT GTF2H3 ZNF208 MGAT2 VXN MAP3K5 TRIM7 TCEAL5 PDS5A TMEM87A KIF5B EEF2KMT OVOL2 SAMD4B SZRD1 ERMN UBE2D3 REV3L ZCCHC2 TSC22D2 SCGB2B2 GABRA1 PIGR PHYHD1 TMEM218 PTPRB TRAPPC11 GPR65 NT5DC3 CCDC148 CIT RCN1 SLC28A3 FBXO44 RIMOC1 LDB1 DGKE GBGT1 NLRP1 ZNF485 SELENOF FAM216A DCTN5 CD99 ERBIN SLC5A12 MECP2 ERCC6 MADCAM1 ARHGAP19 GNAT1 GRIA3 PFKFB3 YAP1 SRD5A3 C1QTNF9B ERLIN2 YY1AP1 DLG2 MEGF6 ABHD2 TRMT61B SLC25A36 WNT9B SERP1 DCAF12 ST8SIA4 FAM13B ZFYVE26 SLC2A12 GDPD1 MBD2 FKBP3 KCNJ15 ZKSCAN1 FBXL3 SLC41A1 BMP3 F5 NAA50 COX8C ARHGEF33 ITGB2 ERGIC1 ZC3H13 RUMY1 MC2R TIMP2 CNTNAP3B TMEM135 MEF2C KLF1 RBM43 RPRD2 CNTNAP4 SNX5 MXRA7 ZNF43 DHX40 MSI2 BAZ1A MAGI1 WDR37 KLF12 S1PR3 PPM1L TBL2 PKIB GNG12 UBASH3B DPEP2NB TCAF1 FOXC1 ZNF674 CDK19 TNIK SBDS NCR3LG1 PROKR2 CREB3L2 CABIN1 UPF2 FRMD4B PRTG MINAR1 ZBTB8A ELOVL7 SLC1A3 ARPIN BCOR KIAA1328 TMEM168 MRPL43 RAB6B MARVELD3 CNOT12 TRIP12 PI15 ARHGEF17 RNPC3 SMARCA2 SELP CHCHD3 SHISA7 ZNF385B NGRN ZNF432 FGF18 B3GNT9 DIPK1A GSTA1 E2F3 MTMR3 RAB6C DNAAF19 NPR3 DSE SRSF1 KDELR2 TRIM21 CPED1 SERAC1 CD274 GCH1 ZDHHC22 CTDSP1 GCC1 OXLD1 CHRNB3 MTMR1 NKIRAS1 PDP2 ZNF99 SP3 RNF166 RAB30 KCNB1 ENSA FGB CYP4A22 ISCU SLC66A3 CDK1 PLXDC2 SSX7 XPR1 C2CD2 KCNG4 SMAD5 GNG2 FOXR2 HIPK3 ST6GALNAC3 PDIK1L YTHDF3 UBP1 TET1 KSR1 IDH3B LRRC40 PRDM4 IQSEC2 MAP3K8 BCO2 LCLAT1 ACER3 EIF4E2 FAM227A SOBP CHD6 MAP6 HNRNPK AZI2 CP SERTAD4 OST4 C1QTNF3 ARHGAP42 ICA1 DYRK1A SLC25A32 TAS2R1 SLC38A1 TMEFF1 TTC28 DCBLD2 PRKAA1 NFKBIE MPZ PYGO2 VPS35 RNF103 LIX1
Column: Table5.xlsx-miRDB-Gene_Symbol

Paper: PMC12678319
